Paper: PMC3288392
Gene lists read by software from the paper's tables and supplementary files (Rummagene). Names were converted to human gene symbols, whatever the organism studied; row order is not kept.

Column: v1.xml-Table_2-Unnamed_8
Genes (5): MALRD1, MAFB, CADPS2, ELK3, SLCO5A1
